Paper: PMC2664698
Source: Rummagene, which extracts columns of genes from supplementary tables. Genes are given as human symbols even where the study used another organism, and not in the table's order.

Column: cin-07-75.nxml--Gene
Caption: p21(WAF), PGK, TGFα, Nip3, and trefoil factor. These 25 HIF-1 targets are shown in **Table 6**  The 25 HIF-1 known target genes in the final outputALDAα1BARDEC1cyclin G2ET-1EPOHO-1c-metIGFBP1LDHAPFKLiNOSFLT-1ENO1p21(WAF)p35srjETS-1TFRVEGFADMGLUT1PGKTGFαNip3trefoil factor
Genes (11): VEGFA, LDHA, HMOX1, SLC2A1, EPO, ENO1, TF, ADM, IGFBP1, FLT1, PGK1

Column: cin-07-75.nxml--Gene_name
Genes (13): ENO1, BHLHE40, TFRC, VEGFA, PFKL, ADM, ETS1, SLC2A1, EPO, FLT1, IGFBP1, LDHA, HMOX1
